Paper: PMC7812270
Gene lists read by software from the paper's tables and supplementary files (Rummagene). Names were converted to human gene symbols, whatever the organism studied; row order is not kept.

Column: JCMM-25-1299-s001.docx-0-Gene
Caption: (Invitrogen). GAPDH was used as an internal control. The primers are listed in Table **S1**  Tab S1  Click here for additional data file
Genes (7): CYBA, GAPDH, MMP9, NCF1, RAC1, TIMP1, TLR4
